Paper: PMC13676990
Source: Rummagene, which extracts columns of genes from supplementary tables. Genes are given as human symbols even where the study used another organism, and not in the table's order.

Column: ADVS-9999-e78349-s001.docx-4-Primer_list
Genes (8): AKAP1, GAPDH, IL1B, MFN1, MFN2, NLRP3, OPA1, TFAM
